Paper: PMC12324176
Source: Rummagene, which extracts columns of genes from supplementary tables. Genes are given as human symbols even where the study used another organism, and not in the table's order.

Column: media-1.pdf-9-Antibody
Genes (5): PECAM1, MMP9, CD44, FGF2, AQP1
